Source: Rummagene, which extracts columns of genes from supplementary tables. Genes are given as human symbols even where the study used another organism, and not in the table's order.

Genes (13): APC, ARID1A, CDH1, EGFR, ERBB2, KDR, MET, MRC1, PIK3CA, RHOA, SMAD4, TP53, VEGFA
Column: jptm-2015-09-10.nxml--Molecular_targets
Caption: trials that focus on genomic alterations in molecular subtypes for targeted therapeutics (summarized in **Table 1**)  Current status of targeted therapies based on molecular alterations according to GC subtypePD-L1/2PIK3CAARID1AMMRCDH1RHOACLDN18-ARHGAPTP53SMAD4APCEGFRHER2EGFR/HER2METVEGFVEGFR2VEGFR2/TIE2

Paper: PMC4734963
